Paper: PMC9470535
Source: Rummagene, which extracts columns of genes from supplementary tables. Genes are given as human symbols even where the study used another organism, and not in the table's order.

Column: 41588_2022_1157_MOESM4_ESM.xlsx-Somatic_mutations-Hugo_Symbol; 41588_2022_1157_MOESM4_ESM.xlsx-Somatic_mutations-SYMBOL
Caption: substantial variation of driver mutation variant allele fractions (VAFs) between samples (Extended Data Fig. **1**)  Bulk omics data including somatic and germline variants and proteogenomics data
Genes (1001): ABCA2, ABCA6, ABCA8, ABCB11, ABCB4, ABCC10, ABCC8, ABCE1, ABCF1, ABCG2, ABLIM3, ACADVL, ACCSL, ACIN1, ACSM6, ACTRT1, ADAM29, ADAMTS2, ADAMTS6, ADAP1, ADCY2, ADGRV1, ADNP2, ADRA2C, AFF2, AGAP1, AGO1, AHNAK, AIFM3, AKAP10, AKNA, AKR1B15, ALPK3, AMOTL2, AMPH, ANK3, ANKRD30B, ANKRD36, ANKRD36C, ANKRD40, AP1G1, APOBEC3B, APOC1, APOL1, APOL3, APTX, AQP12A, AR, ARHGAP33, ARHGAP35, ARHGAP5, ARHGAP6, ARHGEF6, ARID1A, ARL2BP, ARMC1, ARMCX2, ARMCX4, ARNT2, ARPC5L, ARSF, ARSI, ASCL1, ASH1L, ASNSD1, ASPHD2, ASPM, ASTN1, ATF6B, ATG16L1, ATOH7, ATP12A, ATP1A2, ATP2A1, ATP6V0A2, ATP6V1C2, ATP7B, ATP8B2, ATR, B3GNT7, BAG6, BCAS1, BCAS3, BCL6, BCL9L, BEST3, BEX5, BICD1, BIRC6, BOK, BOLL, BPIFB4, BRAP, BRCA2, BRD7, BRINP3, C1orf74, C5, C5orf46, C6, C8B, CA10, CACNA1A, CACNA1C, CACNA1D, CACNA1F, CACNG5, CALR3, CAPN3, CAPS2, CARD11, CARMIL1, CASP5, CATSPER4, CBFA2T3, CCDC102A, CCDC149, CCDC157, CCDC178, CCDC33, CCDC68, CCNB2, CCNP, CCR10, CD163, CD19, CDC45, CDCA5, CDH22, CDHR5, CDKAL1, CDKN2A, CDX2, CEACAM19, CEMIP, CEP112, CEP192, CEP76, CERCAM, CERK, CFAP276, CHEK1, CHGA, CHIT1, CHN1, CHRM5, CHRNB4, CHST15, CHSY1, CIAO2B, CIZ1, CKAP5, CLCN7, CLEC16A, CLIC1, CLIC2, CLIP2, CLK3, CLOCK, CLSTN1, CMKLR2, CNGB1, CNKSR2, CNOT1, CNOT6, CNOT7, CNTN1, CNTNAP3, COG1, COL1A2, COL6A5, COL9A3, COMP, CORO1C, CPED1, CPNE2, CPS1, CPXM2, CREB3L3, CREBBP, CRHR1, CRNKL1, CROCC, CRYBB3, CSGALNACT2, CSHL1, CSMD1, CSMD2, CSMD3, CSNK1G2, CSTF3, CTAG2, CTBP1, CTBP2, CTNNA2, CUBN, CUL3, CWC25, CYFIP1, CYP7B1, DCAF12L1, DCAF8L1, DCDC1, DDX55, DENND4B, DEPDC5, DHDDS, DHRS4L2, DHX15, DHX16, DIDO1, DISP1, DKC1, DLEC1, DLG4, DMBT1, DNAAF3, DNAH11, DNAH3, DNAH5, DNAH9, DNAJC13, DNAJC14, DNAJC6, DND1, DNER, DOC2A, DOCK3, DOCK5, DOCK9, DOP1B, DPYS, DRAM2, DRC3, DRD5, DSEL, DSPP, DST, DTHD1, E2F8, E4F1, EDC4, EDDM3B, EEF2, EGFR, EHBP1L1, EIF4A2, EIF4G3, ELF2, ELMO1, ELP1, EMP1, ENDOD1, ENTREP2, EOGT, EPHA3, EPHA8, EPPK1, EPS15L1, EQTN, ERCC5, ERMARD, ERVV-2, ETAA1, ETNPPL, ETV3, ETV4, EVPLL, EXD3, EXOC3L1, EXOC6, EXOC7, EXT1, FAM120B, FAM120C, FAM163A, FAM193A, FAM234B, FAM47A, FANCD2, FARP2, FASTKD5, FAT1, FAT2, FAT3, FBLN7, FBN1, FBN3, FBXW4, FBXW7, FCGBP, FER1L5, FERMT3, FETUB, FGB, FGF18, FGFR1, FHAD1, FLG, FLNC, FNDC1, FNDC10, FNIP1, FOCAD, FOSL2, FOXD4L3, FOXE1, FOXO3, FOXO6, FOXP2, FRG1, FRMD7, FRMPD3, FTMT, FTSJ1, FZD6, G3BP1, G6PC1, GABRA4, GABRA5, GALNT7, GALR3, GART, GBP3, GCA, GCKR, GCNT2, GDPD4, GGCT, GGCX, GHITM, GIGYF2, GLI2, GMDS, GNAL, GNAQ, GNB5, GOLGA8K, GP1BA, GPAT2, GPC3, GPC4, GPR149, GPR15, GPR158, GPR180, GPR39, GRHL2, GRID2IP, GRIK3, GRM3, GTF2E1, GUCY1A2, GXYLT1, H2BC12, HAUS5, HCN2, HDHD5, HEBP2, HECTD4, HECW1, HELZ2, HERC2, HERC6, HIF3A, HINFP, HIP1, HK3, HLA-B, HLA-DQA1, HLA-DQB2, HMCN1, HMCN2, HMGB3, HMMR, HNRNPDL, HOXA3, HOXD8, HOXD9, HPR, HPSE, HS1BP3, HSD17B6, HSPA13, HSPA14, HTR3B, HUWE1, HYAL2, HYDIN, IDUA, IFFO2, IFI30, IFIT5, IFNLR1, IFT140, IGFN1, IGHMBP2, IGSF10, IGSF3, IGSF9, IL10RA, IL2RA, INTS3, IPO8, IQGAP1, IREB2, IRX3, ISM1, ITGB2, ITIH1, ITPR1, JAK2, JAML, JUP, KANSL1L, KAT6A, KBTBD7, KCND3, KCNH3, KCNH4, KCNH5, KCNJ12, KCNK10, KCNK2, KCNN2, KCNQ2, KCTD19, KDF1, KDM1B, KDM6A, KEL, KHDC4, KIAA0232, KIAA0408, KIF21A, KIF21B, KIFC3, KLF17, KLHL21, KLHL34, KMT2A, KMT2B, KMT2C, KRAS, KRT18, KRT24, KRT33B, KRT7, KRTAP10-11, KRTAP5-4, LAMA2, LAMB1, LAMC3, LBP, LBR, LCN15, LDB2, LIMK2, LMTK2, LMX1A, LRBA, LRCH2, LRFN4, LRRC63, LRRC7, LRRIQ1, LRRK1, LRRK2, LRRN4CL, LRRTM2, LRTM3, LSM11, LTBP1, LUM, LVRN, LYL1, LYSMD4, LYZL2, MACF1, MAGEA10, MAGEA6, MAGEB3, MAGEC1, MAGEE1, MAK16, MAMLD1, MAP3K10, MAP3K13, MAP3K5, MAP7D2, MAPDA, MARCHF10, MAST1, MATN1, MCCC1, MCM3AP, MCOLN1, MDN1, MED12L, MED24, MEGF10, MEGF6, MEGF9, MFN1, MGA, MGAT3, MICAL2, MICU3, MINK1, MKRN3, MMP17, MMP20, MMRN2, MOGS, MOV10L1, MPI, MPND, MRC2, MRE11, MRGPRF, MRPL21, MRPL27, MRPS27, MSGN1, MSH6, MSN, MSR1, MTG2, MTUS2, MUC1, MUC12, MUC16, MUC3A, MUC5B, MYBPH, MYLK3, MYO10, MYO1C, MYO1H, MYO3A, MYO7B, MYOCD, MYT1L, MZF1, NAA16, NAB2, NACC2, NALCN, NAV3, NBEAL1, NBPF12, NCAM2, NDUFV2, NEFH, NELFCD, NEO1, NFIB, NIBAN1, NKAIN2, NLGN4X, NLRC4, NLRC5, NLRP10, NLRP12, NME8, NMI, NOBOX, NOMO2, NPAP1, NR1H2, NRAP, NRK, NRXN1, NSD3, NT5E, NTRK2, NTRK3, NUCB1, NUP205, NUTM2F, NVL, NYX, OBSCN, ODAD1, OLFM1, OMG, OPRK1, OR11L1, OR13F1, OR1G1, OR2AG1, OR2AK2, OR2M5, OR2T12, OR2T35, OR2V2, OR2W3, OR51A2, OR52A5, OR56A1, OR5B17, OR5D14, OR5K1, OR6P1, OR7G3, OR8B12, OR8U1, OR9K2, OR9Q2, OSBPL3, OSBPL6, OTOP3, OXTR, PABPC1, PABPC3, PAK1, PALB2, PALMD, PAMR1, PAPOLA, PARD6B, PARP10, PASD1, PAX3, PAXIP1, PCDH10, PCDH15, PCDH18, PCDH19, PCDHA8, PCDHB12, PCDHGA4, PCDHGB4, PCDHGC5, PCLO, PDE1A, PDE4B, PDE8B, PDHX, PDPR, PDZRN3, PEX5L, PGM2L1, PGRMC1, PHF2, PHF8, PHLDA1, PHRF1, PHTF2, PIEZO1, PIEZO2, PIK3CG, PIKFYVE, PKD2, PKDCC, PKHD1, PKNOX1, PKP2, PLD1, PLEC, PLEKHA6, PLEKHG3, PLEKHG5, PLP1, PLPPR4, PMEPA1, PODXL, POGLUT2, POLN, POLR2A, POLR2B, POLR2G, POM121, POM121C, PON3, POP1, POPDC1, PORCN, POTEE, POTEF, PPFIA3, PPFIA4, PPIL2, PPL, PPM1E, PPP1R12B, PPP1R21, PPP4C, PPRC1, PRAMEF2, PRB4, PRDX6, PREB, PREX2, PRKCB, PRKCG, PRKDC, PRKN, PROKR2, PROSER1, PROX2, PRRC1, PRSS3, PRSS36, PSAPL1, PSEN1, PSG8, PSMD2, PSMG1, PSPH, PTF1A, PTGER3, PTH2, PTK2B, PTPN14, PTPN2, PTPN3, PTPRB, PUS7, PUS7L, PXDN, PXMP2, QRICH2, QTMAN, R3HDM2, RAB37, RAB3GAP1, RAC2, RAD51C, RAI1, RANBP2, RAPGEF5, RASA2, RBM10, RBM22, RBM23, RDX, RFC3, RGS22, RHPN2, RLIM, RLN2, RMND5B, RNASEH2B, RNF144A, RNF166, RNF214, RNF215, RNF43, ROR1, RRP12, RRP1B, RTL1, RTL6, RTL9, RYR2, RYR3, SACK1C, SASH1, SCEL, SCN11A, SCN8A, SCRN2, SCX, SDK2, SEC14L4, SEH1L, SEMA3C, SEMG1, SERPINA11, SERPINH1, SETD1A, SETD1B, SETX, SFMBT2, SGSM1, SH3TC1, SHANK1, SHB, SHC2, SHROOM2, SHTN1, SIGLECL1, SIK3, SIPA1L2, SIX1, SLC14A2, SLC24A1, SLC25A5, SLC4A1, SLC5A11, SLC60A1, SLC66A1, SLC6A14, SLC6A6, SLC9B1, SLCO1A2, SMAD3, SMAD4, SMAP1, SMC1A, SMC1B, SMG1, SMPD1, SMPD4, SND1, SNED1, SNTG2, SORCS3, SOX1, SOX10, SOX9, SPANXN2, SPATA31F1, SPATA31H1, SPEF2, SPEG, SPHK1, SPRY2, SPRYD3, SPSB4, SPTA1, SPTAN1, SRCIN1, SRRM2, SSR1, ST6GAL1, ST6GAL2, ST8SIA2, ST8SIA5, STAB1, STEEP1, STIM2, STK32A, STOML1, STRN4, STS, STT3A, STUB1, STX3, SULF1, SUPT16H, SUPT6H, SUPV3L1, SWAP70, SYCE1, SYNE1, SYNJ2, TAAR9, TAB1, TACC2, TACR2, TAF3, TAGLN, TAS1R3, TAS2R41, TBC1D10A, TBL1X, TCERG1L, TCF25, TDG, TDRD3, TECPR2, TEFM, TENM2, TENM3, TENM4, TEP1, TESPA1, TFPI, TG, TGFBR2, TGM4, TGS1, THBS2, TLCD2, TLE2, TM4SF4, TM4SF5, TM7SF3, TMCC3, TMEM132D, TMEM135, TMEM183A, TMEM63A, TMEM87B, TMIE, TMOD1, TMPRSS11D, TNRC18, TNRC6A, TOPAZ1, TP53, TP63, TPCN2, TPO, TRAK1, TRIB1, TRIM58, TRIM73, TRIP13, TRMT5, TRPC5, TRPM6, TSPOAP1, TTN, TUBA8, TUBB8, TUBGCP6, TYW1, UBE2Q2, UBQLN3, ULK1, UNC13C, UNC45A, UNC5B, UPB1, UQCC4, URB1, USP10, USP13, USP15, USP2, USP20, USP3, USP30, USP34, USP53, USP54, USP8, UTRN, VIPR2, VPS13D, VPS9D1, VSIG4, WASHC4, WDFY3, WDR24, WDR83, WDR87, WDR93, WIZ, WRN, XPO5, XRRA1, YBX1, ZBTB40, ZC3H13, ZC3H14, ZC3H4, ZDHHC17, ZFHX2, ZFHX3, ZGRF1, ZIC5, ZMAT1, ZMAT4, ZMYM1, ZMYND11, ZMYND8, ZNF106, ZNF107, ZNF143, ZNF185, ZNF225, ZNF254, ZNF331, ZNF335, ZNF414, ZNF415, ZNF417, ZNF468, ZNF474, ZNF512B, ZNF544, ZNF550, ZNF568, ZNF573, ZNF595, ZNF609, ZNF618, ZNF668, ZNF675, ZNF692, ZNF710, ZNF717, ZNF735, ZNF736, ZNF750, ZNF800, ZNF804B, ZNF836, ZNF865, ZNF91, ZP3, ZPR1, ZSCAN4, ZSCAN5B, ZSWIM8, ZXDA, ZZZ3

Column: 41588_2022_1157_MOESM4_ESM.xlsx-Somatic_mutations-Gene
Caption: substantial variation of driver mutation variant allele fractions (VAFs) between samples (Extended Data Fig. **1**)  Bulk omics data including somatic and germline variants and proteogenomics data
Genes (1003): ABCA2, ABCA6, ABCA8, ABCB11, ABCB4, ABCC10, ABCC8, ABCE1, ABCF1, ABCG2, ABLIM3, ACADVL, ACCSL, ACIN1, ACSM6, ACTRT1, ADAM29, ADAMTS2, ADAMTS6, ADAP1, ADCY2, ADGRV1, ADNP2, ADRA2C, AFF2, AGAP1, AGO1, AHNAK, AIFM3, AKAP10, AKNA, AKR1B15, ALPK3, AMOTL2, AMPH, ANK3, ANKRD30B, ANKRD36, ANKRD36C, ANKRD40, AP1G1, APOBEC3B, APOC1, APOL1, APOL3, APTX, AQP12A, AR, ARHGAP33, ARHGAP35, ARHGAP5, ARHGAP6, ARHGEF6, ARID1A, ARL2BP, ARMC1, ARMCX2, ARMCX4, ARNT2, ARPC5L, ARSF, ARSI, ASCL1, ASH1L, ASNSD1, ASPHD2, ASPM, ASTN1, ATF6B, ATG16L1, ATOH7, ATP12A, ATP1A2, ATP2A1, ATP6V0A2, ATP6V1C2, ATP7B, ATP8B2, ATR, B3GNT7, BAG6, BCAS1, BCAS3, BCL6, BCL9L, BEST3, BEX5, BICD1, BIRC6, BOK, BOLL, BPIFB4, BRAP, BRCA2, BRD7, BRINP3, C1orf74, C4orf54, C5, C5orf46, C6, C8B, CA10, CACNA1A, CACNA1C, CACNA1D, CACNA1F, CACNG5, CALR3, CAPN3, CAPS2, CARD11, CARMIL1, CASP5, CATSPER4, CBFA2T3, CCDC102A, CCDC149, CCDC157, CCDC178, CCDC33, CCDC68, CCNB2, CCNP, CCR10, CD163, CD19, CDC45, CDCA5, CDH22, CDHR5, CDKAL1, CDKN2A, CDX2, CEACAM19, CEMIP, CEP112, CEP192, CEP76, CERCAM, CERK, CFAP276, CHEK1, CHGA, CHIT1, CHN1, CHRM5, CHRNB4, CHST15, CHSY1, CIAO2B, CIZ1, CKAP5, CLCN7, CLEC16A, CLIC1, CLIC2, CLIP2, CLK3, CLOCK, CLSTN1, CMKLR2, CNGB1, CNKSR2, CNOT1, CNOT6, CNOT7, CNTN1, CNTNAP3, COG1, COL1A2, COL6A5, COL9A3, COMP, CORO1C, CPED1, CPNE2, CPS1, CPXM2, CREB3L3, CREBBP, CRNKL1, CROCC, CRYBB3, CRYBG1, CSGALNACT2, CSHL1, CSMD1, CSMD2, CSMD3, CSNK1G2, CSTF3, CTAG2, CTBP1, CTBP2, CTNNA2, CUBN, CUL3, CWC25, CYFIP1, CYP7B1, DCAF12L1, DCAF8L1, DCDC1, DDX55, DENND4B, DEPDC5, DHDDS, DHRS4L2, DHX15, DHX16, DIDO1, DISP1, DKC1, DLEC1, DLG4, DMBT1, DNAAF3, DNAH11, DNAH3, DNAH5, DNAH9, DNAJC13, DNAJC14, DNAJC6, DND1, DNER, DOC2A, DOCK3, DOCK5, DOCK9, DOP1B, DPYS, DRAM2, DRC3, DRD5, DSEL, DSPP, DST, DTHD1, E2F8, E4F1, EDC4, EDDM3B, EEF2, EGFR, EHBP1L1, EIF4A2, EIF4G3, ELF2, ELMO1, ELP1, EMP1, ENDOD1, ENTREP2, EOGT, EPHA3, EPHA8, EPPK1, EPS15L1, EQTN, ERCC5, ERMARD, ERVV-2, ETAA1, ETNPPL, ETV3, ETV4, EVPLL, EXD3, EXOC3L1, EXOC6, EXOC7, EXT1, FAM120B, FAM120C, FAM163A, FAM193A, FAM234B, FAM47A, FANCD2, FARP2, FASTKD5, FAT1, FAT2, FAT3, FBLN7, FBN1, FBN3, FBXW4, FBXW7, FCGBP, FER1L5, FERMT3, FETUB, FGB, FGF18, FGFR1, FHAD1, FLG, FLNC, FNDC1, FNDC10, FNIP1, FOCAD, FOSL2, FOXD4L3, FOXE1, FOXO3, FOXO6, FOXP2, FRG1, FRMD7, FRMPD3, FTMT, FTSJ1, FZD6, G3BP1, G6PC1, GABRA4, GABRA5, GALNT7, GALR3, GART, GBP3, GCA, GCKR, GCNT2, GDPD4, GGCT, GGCX, GHITM, GIGYF2, GLI2, GMDS, GNAL, GNAQ, GNB5, GOLGA8K, GP1BA, GPAT2, GPC3, GPC4, GPR149, GPR15, GPR158, GPR180, GPR39, GRHL2, GRID2IP, GRIK3, GRM3, GTF2E1, GUCY1A2, GXYLT1, H2BC12, HAUS5, HCN2, HDHD5, HEBP2, HECTD4, HECW1, HELZ2, HERC2, HERC6, HIF3A, HINFP, HIP1, HK3, HLA-B, HLA-DQA1, HLA-DQB2, HMCN1, HMCN2, HMGB3, HMMR, HNRNPDL, HOXA3, HOXD8, HOXD9, HPR, HPSE, HS1BP3, HSD17B6, HSPA13, HSPA14, HTR3B, HUWE1, HYAL2, HYDIN, IDUA, IFFO2, IFI30, IFIT5, IFNLR1, IFT140, IGFN1, IGHMBP2, IGSF10, IGSF3, IGSF9, IL10RA, IL2RA, INTS3, IPO8, IQGAP1, IREB2, IRX3, ISM1, ITGB2, ITIH1, ITPR1, JAK2, JAML, JUP, KANSL1L, KAT6A, KBTBD7, KCND3, KCNH3, KCNH4, KCNH5, KCNJ12, KCNK10, KCNK2, KCNN2, KCNQ2, KCTD19, KDF1, KDM1B, KDM6A, KEL, KHDC4, KIAA0232, KIAA0408, KIF21A, KIF21B, KIFC3, KLF17, KLHL21, KLHL34, KMT2A, KMT2B, KMT2C, KRAS, KRT18, KRT24, KRT33B, KRT7, KRTAP10-11, KRTAP5-4, LAMA2, LAMB1, LAMC3, LBP, LBR, LCN15, LDB2, LIMK2, LINC02210-CRHR1, LMTK2, LMX1A, LRBA, LRCH2, LRFN4, LRRC63, LRRC7, LRRIQ1, LRRK1, LRRK2, LRRN4CL, LRRTM2, LRTM3, LSM11, LTBP1, LUM, LVRN, LYL1, LYSMD4, LYZL2, MACF1, MAGEA10, MAGEA6, MAGEB3, MAGEC1, MAGEE1, MAK16, MAMLD1, MAP3K10, MAP3K13, MAP3K5, MAP7D2, MAPDA, MARCHF10, MAST1, MATN1, MCCC1, MCM3AP, MCOLN1, MDN1, MED12L, MED24, MEGF10, MEGF6, MEGF9, MFN1, MGA, MGAT3, MICU3, MINK1, MKRN3, MMP17, MMP20, MMRN2, MOGS, MOV10L1, MPI, MPND, MRC2, MRE11, MRGPRF, MRPL21, MRPL27, MRPS27, MSGN1, MSH6, MSN, MSR1, MTG2, MTUS2, MUC1, MUC12, MUC16, MUC3A, MUC5B, MYBPH, MYLK3, MYO10, MYO1C, MYO1H, MYO3A, MYO7B, MYOCD, MYT1L, MZF1, NAA16, NAB2, NACC2, NALCN, NAV3, NBEAL1, NBPF12, NCAM2, NDUFV2, NEFH, NELFCD, NEO1, NFIB, NIBAN1, NKAIN2, NLGN4X, NLRC4, NLRC5, NLRP10, NLRP12, NME8, NMI, NOBOX, NPAP1, NR1H2, NRAP, NRK, NRXN1, NSD3, NT5E, NTRK2, NTRK3, NUCB1, NUP205, NUTM2F, NVL, NYX, OBSCN, ODAD1, OLFM1, OMG, OPRK1, OR11L1, OR13F1, OR1G1, OR2AG1, OR2AK2, OR2M5, OR2T12, OR2T35, OR2V2, OR2W3, OR51A2, OR52A5, OR56A1, OR5B17, OR5D14, OR5K1, OR6P1, OR7G3, OR8B12, OR8U1, OR9K2, OR9Q2, OSBPL3, OSBPL6, OTOP3, OXTR, PABPC1, PABPC3, PAK1, PALB2, PALMD, PAMR1, PAPOLA, PARD6B, PARP10, PASD1, PAX3, PAXIP1, PCDH10, PCDH15, PCDH18, PCDH19, PCDHA8, PCDHB12, PCDHGA4, PCDHGB4, PCDHGC5, PCLO, PDE1A, PDE4B, PDE8B, PDHX, PDPR, PDZRN3, PEX5L, PGM2L1, PGRMC1, PHF2, PHF8, PHLDA1, PHRF1, PHTF2, PIEZO1, PIEZO2, PIK3CG, PIKFYVE, PKD2, PKDCC, PKHD1, PKNOX1, PKP2, PLD1, PLEC, PLEKHA6, PLEKHG3, PLEKHG5, PLP1, PLPPR4, PMEPA1, PODXL, POGLUT2, POLN, POLR2A, POLR2B, POLR2G, POM121, POM121C, PON3, POP1, POPDC1, PORCN, POTEE, POTEF, PPFIA3, PPFIA4, PPIL2, PPL, PPM1E, PPP1R12B, PPP1R21, PPP4C, PPRC1, PRAMEF2, PRB4, PRDX6, PREB, PREX2, PRKCB, PRKCG, PRKDC, PRKN, PROKR2, PROSER1, PROX2, PRRC1, PRSS3, PRSS36, PSAPL1, PSEN1, PSG8, PSMD2, PSMG1, PSPH, PTF1A, PTGER3, PTH2, PTK2B, PTPN14, PTPN2, PTPN3, PTPRB, PUS7, PUS7L, PXDN, PXMP2, QRICH2, QTMAN, R3HDM2, RAB37, RAB3GAP1, RAC2, RAD51C, RAI1, RANBP2, RAPGEF5, RASA2, RBM10, RBM22, RBM23, RDX, RFC3, RGS22, RHPN2, RLIM, RLN2, RMND5B, RNASEH2B, RNF144A, RNF166, RNF214, RNF215, RNF43, ROR1, RRP12, RRP1B, RTL1, RTL6, RTL9, RYR2, RYR3, SACK1C, SASH1, SCEL, SCN11A, SCN8A, SCRN2, SCX, SDK2, SEC14L4, SEH1L, SEMA3C, SEMG1, SERPINA11, SERPINH1, SETD1A, SETD1B, SETX, SFMBT2, SGSM1, SH3TC1, SHANK1, SHB, SHC2, SHROOM2, SHTN1, SIGLECL1, SIK3, SIPA1L2, SIX1, SLC14A2, SLC24A1, SLC25A5, SLC4A1, SLC5A11, SLC60A1, SLC66A1, SLC6A14, SLC6A6, SLC9B1, SLCO1A2, SMAD3, SMAD4, SMAP1, SMC1A, SMC1B, SMG1, SMPD1, SMPD4, SND1, SNED1, SNTG2, SORCS3, SOX1, SOX10, SOX9, SPANXN2, SPATA31F1, SPATA31H1, SPEF2, SPEG, SPHK1, SPRY2, SPRYD3, SPSB4, SPTA1, SPTAN1, SRCIN1, SRRM2, SSR1, ST6GAL1, ST6GAL2, ST8SIA2, ST8SIA5, STAB1, STEEP1, STIM2, STK32A, STOML1, STRN4, STS, STT3A, STUB1, STX3, STYXL2, SULF1, SUPT16H, SUPT6H, SUPV3L1, SWAP70, SYCE1, SYNE1, SYNJ2, TAAR9, TAB1, TACC2, TACR2, TAF3, TAGLN, TAS1R3, TAS2R41, TBC1D10A, TBL1X, TCERG1L, TCF25, TDG, TDRD3, TECPR2, TEFM, TENM2, TENM3, TENM4, TEP1, TESPA1, TFPI, TG, TGFBR2, TGM4, TGS1, THBS2, TLCD2, TLE2, TM4SF4, TM4SF5, TM7SF3, TMCC3, TMEM132D, TMEM135, TMEM183A, TMEM63A, TMEM87B, TMIE, TMOD1, TMPRSS11D, TNRC18, TNRC6A, TOPAZ1, TP53, TP63, TPCN2, TPO, TRAK1, TRIB1, TRIM58, TRIM73, TRIP13, TRMT5, TRPC5, TRPM6, TSPOAP1, TTN, TUBA8, TUBB8, TUBGCP6, TYW1, UBE2Q2, UBQLN3, ULK1, UNC13C, UNC45A, UNC5B, UPB1, UQCC4, URB1, USP10, USP13, USP15, USP2, USP20, USP3, USP30, USP34, USP53, USP54, USP8, UTRN, VIPR2, VPS13D, VPS9D1, VSIG4, WASHC2A, WASHC4, WDFY3, WDR24, WDR83, WDR87, WDR93, WIZ, WRN, XPO5, XRRA1, YBX1, ZBTB40, ZC3H13, ZC3H14, ZC3H4, ZDHHC17, ZFHX2, ZFHX3, ZGRF1, ZIC5, ZMAT1, ZMAT4, ZMYM1, ZMYND11, ZMYND8, ZNF106, ZNF107, ZNF143, ZNF185, ZNF225, ZNF254, ZNF331, ZNF335, ZNF414, ZNF415, ZNF417, ZNF468, ZNF474, ZNF512B, ZNF544, ZNF550, ZNF568, ZNF573, ZNF595, ZNF609, ZNF618, ZNF668, ZNF675, ZNF692, ZNF710, ZNF717, ZNF735, ZNF736, ZNF750, ZNF800, ZNF804B, ZNF836, ZNF865, ZNF91, ZP3, ZPR1, ZSCAN4, ZSCAN5B, ZSWIM8, ZXDA, ZZZ3

Column: 41588_2022_1157_MOESM4_ESM.xlsx-Somatic_mutations-HGNC_ID
Caption: substantial variation of driver mutation variant allele fractions (VAFs) between samples (Extended Data Fig. **1**)  Bulk omics data including somatic and germline variants and proteogenomics data
Genes (1003): ABCA2, ABCA6, ABCA8, ABCB11, ABCB4, ABCC10, ABCC8, ABCE1, ABCF1, ABCG2, ABLIM3, ACADVL, ACCSL, ACIN1, ACSM6, ACTRT1, ADAM29, ADAMTS2, ADAMTS6, ADAP1, ADCY2, ADGRV1, ADNP2, ADRA2C, AFF2, AGAP1, AGO1, AHNAK, AIFM3, AKAP10, AKNA, AKR1B15, ALPK3, AMOTL2, AMPH, ANK3, ANKRD30B, ANKRD36, ANKRD36C, ANKRD40, AP1G1, APOBEC3B, APOC1, APOL1, APOL3, APTX, AQP12A, AR, ARHGAP33, ARHGAP35, ARHGAP5, ARHGAP6, ARHGEF6, ARID1A, ARL2BP, ARMC1, ARMCX2, ARMCX4, ARNT2, ARPC5L, ARSF, ARSI, ASCL1, ASH1L, ASNSD1, ASPHD2, ASPM, ASTN1, ATF6B, ATG16L1, ATOH7, ATP12A, ATP1A2, ATP2A1, ATP6V0A2, ATP6V1C2, ATP7B, ATP8B2, ATR, B3GNT7, BAG6, BCAS1, BCAS3, BCL6, BCL9L, BEST3, BEX5, BICD1, BIRC6, BOK, BOLL, BPIFB4, BRAP, BRCA2, BRD7, BRINP3, C1orf74, C5, C5orf46, C6, C8B, CA10, CACNA1A, CACNA1C, CACNA1D, CACNA1F, CACNG5, CALR3, CAPN3, CAPS2, CARD11, CARMIL1, CASP5, CATSPER4, CBFA2T3, CCDC102A, CCDC149, CCDC157, CCDC178, CCDC33, CCDC68, CCNB2, CCNP, CCR10, CD163, CD19, CDC45, CDCA5, CDH22, CDHR5, CDKAL1, CDKN2A, CDX2, CEACAM19, CEMIP, CEP112, CEP192, CEP76, CERCAM, CERK, CFAP276, CHEK1, CHGA, CHIT1, CHN1, CHRM5, CHRNB4, CHST15, CHSY1, CIAO2B, CIZ1, CKAP5, CLCN7, CLEC16A, CLIC1, CLIC2, CLIP2, CLK3, CLOCK, CLSTN1, CMKLR2, CNGB1, CNKSR2, CNOT1, CNOT6, CNOT7, CNTN1, CNTNAP3, COG1, COL1A2, COL6A5, COL9A3, COMP, CORO1C, CPED1, CPNE2, CPS1, CPXM2, CREB3L3, CREBBP, CRHR1, CRNKL1, CROCC, CRYBB3, CRYBG1, CSGALNACT2, CSHL1, CSMD1, CSMD2, CSMD3, CSNK1G2, CSTF3, CTAG2, CTBP1, CTBP2, CTNNA2, CUBN, CUL3, CWC25, CYFIP1, CYP7B1, DCAF12L1, DCAF8L1, DCDC1, DDX55, DENND4B, DEPDC5, DHDDS, DHRS4L2, DHX15, DHX16, DIDO1, DISP1, DKC1, DLEC1, DLG4, DMBT1, DNAAF3, DNAH11, DNAH3, DNAH5, DNAH9, DNAJC13, DNAJC14, DNAJC6, DND1, DNER, DOC2A, DOCK3, DOCK5, DOCK9, DOP1B, DPYS, DRAM2, DRC3, DRD5, DSEL, DSPP, DST, DTHD1, E2F8, E4F1, EDC4, EDDM3B, EEF2, EGFR, EHBP1L1, EIF4A2, EIF4G3, ELF2, ELMO1, ELP1, EMP1, ENDOD1, ENTREP2, EOGT, EPHA3, EPHA8, EPPK1, EPS15L1, EQTN, ERCC5, ERMARD, ERVV-2, ETAA1, ETNPPL, ETV3, ETV4, EVPLL, EXD3, EXOC3L1, EXOC6, EXOC7, EXT1, FAM120B, FAM120C, FAM163A, FAM193A, FAM234B, FAM47A, FANCD2, FARP2, FASTKD5, FAT1, FAT2, FAT3, FBLN7, FBN1, FBN3, FBXW4, FBXW7, FCGBP, FER1L5, FERMT3, FETUB, FGB, FGF18, FGFR1, FHAD1, FLG, FLNC, FNDC1, FNDC10, FNIP1, FOCAD, FOSL2, FOXD4L3, FOXE1, FOXO3, FOXO6, FOXP2, FRG1, FRMD7, FRMPD3, FTMT, FTSJ1, FZD6, G3BP1, G6PC1, GABRA4, GABRA5, GALNT7, GALR3, GART, GBP3, GCA, GCKR, GCNT2, GDPD4, GGCT, GGCX, GHITM, GIGYF2, GLI2, GMDS, GNAL, GNAQ, GNB5, GOLGA8K, GP1BA, GPAT2, GPC3, GPC4, GPR149, GPR15, GPR158, GPR180, GPR39, GRHL2, GRID2IP, GRIK3, GRM3, GTF2E1, GUCY1A2, GXYLT1, H2BC12, HAUS5, HCN2, HDHD5, HEBP2, HECTD4, HECW1, HELZ2, HERC2, HERC6, HIF3A, HINFP, HIP1, HK3, HLA-B, HLA-DQA1, HLA-DQB2, HMCN1, HMCN2, HMGB3, HMMR, HNRNPDL, HOXA3, HOXD8, HOXD9, HPR, HPSE, HS1BP3, HSD17B6, HSPA13, HSPA14, HTR3B, HUWE1, HYAL2, HYDIN, IDUA, IFFO2, IFI30, IFIT5, IFNLR1, IFT140, IGFN1, IGHMBP2, IGSF10, IGSF3, IGSF9, IL10RA, IL2RA, INTS3, IPO8, IQGAP1, IREB2, IRX3, ISM1, ITGB2, ITIH1, ITPR1, JAK2, JAML, JUP, KANSL1L, KAT6A, KBTBD7, KCND3, KCNH3, KCNH4, KCNH5, KCNJ12, KCNK10, KCNK2, KCNN2, KCNQ2, KCTD19, KDF1, KDM1B, KDM6A, KEL, KHDC4, KIAA0232, KIAA0408, KIF21A, KIF21B, KIFC3, KLF17, KLHL21, KLHL34, KMT2A, KMT2B, KMT2C, KRAS, KRT18, KRT24, KRT33B, KRT7, KRTAP10-11, KRTAP5-4, LAMA2, LAMB1, LAMC3, LBP, LBR, LCN15, LDB2, LIMK2, LMTK2, LMX1A, LRBA, LRCH2, LRFN4, LRRC63, LRRC7, LRRIQ1, LRRK1, LRRK2, LRRN4CL, LRRTM2, LRTM3, LSM11, LTBP1, LUM, LVRN, LYL1, LYSMD4, LYZL2, MACF1, MAGEA10, MAGEA6, MAGEB3, MAGEC1, MAGEE1, MAK16, MAMLD1, MAP3K10, MAP3K13, MAP3K5, MAP7D2, MAPDA, MARCHF10, MAST1, MATN1, MCCC1, MCM3AP, MCOLN1, MDN1, MED12L, MED24, MEGF10, MEGF6, MEGF9, MFN1, MGA, MGAT3, MICU3, MINK1, MKRN3, MMP17, MMP20, MMRN2, MOGS, MOV10L1, MPI, MPND, MRC2, MRE11, MRGPRF, MRPL21, MRPL27, MRPS27, MSGN1, MSH6, MSN, MSR1, MTG2, MTUS2, MUC1, MUC12, MUC16, MUC3A, MUC5B, MYBPH, MYLK3, MYO10, MYO1C, MYO1H, MYO3A, MYO7B, MYOCD, MYT1L, MZF1, NAA16, NAB2, NACC2, NALCN, NAV3, NBEAL1, NBPF12, NCAM2, NDUFV2, NEFH, NELFCD, NEO1, NFIB, NIBAN1, NKAIN2, NLGN4X, NLRC4, NLRC5, NLRP10, NLRP12, NME8, NMI, NOBOX, NOMO2, NPAP1, NR1H2, NRAP, NRK, NRXN1, NSD3, NT5E, NTRK2, NTRK3, NUCB1, NUP205, NUTM2F, NVL, NYX, OBSCN, ODAD1, OLFM1, OMG, OPRK1, OR11L1, OR13F1, OR1G1, OR2AG1, OR2AK2, OR2M5, OR2T12, OR2T35, OR2V2, OR2W3, OR51A2, OR52A5, OR56A1, OR5B17, OR5D14, OR5K1, OR6P1, OR7G3, OR8B12, OR8U1, OR9K2, OR9Q2, OSBPL3, OSBPL6, OTOP3, OXTR, PABPC1, PABPC3, PAK1, PALB2, PALMD, PAMR1, PAPOLA, PARD6B, PARP10, PASD1, PAX3, PAXIP1, PCDH10, PCDH15, PCDH18, PCDH19, PCDHA8, PCDHB12, PCDHGA4, PCDHGB4, PCDHGC5, PCLO, PDE1A, PDE4B, PDE8B, PDHX, PDPR, PDZRN3, PEX5L, PGM2L1, PGRMC1, PHF2, PHF8, PHLDA1, PHRF1, PHTF2, PIEZO1, PIEZO2, PIK3CG, PIKFYVE, PKD2, PKDCC, PKHD1, PKNOX1, PKP2, PLD1, PLEC, PLEKHA6, PLEKHG3, PLEKHG5, PLP1, PLPPR4, PMEPA1, PODXL, POGLUT2, POLN, POLR2A, POLR2B, POLR2G, POM121, POM121C, PON3, POP1, POPDC1, PORCN, POTEE, POTEF, PPFIA3, PPFIA4, PPIL2, PPL, PPM1E, PPP1R12B, PPP1R21, PPP4C, PPRC1, PRAMEF2, PRB4, PRDX6, PREB, PREX2, PRKCB, PRKCG, PRKDC, PRKN, PROKR2, PROSER1, PROX2, PRRC1, PRSS3, PRSS36, PSAPL1, PSEN1, PSG8, PSMD2, PSMG1, PSPH, PTF1A, PTGER3, PTH2, PTK2B, PTPN14, PTPN2, PTPN3, PTPRB, PUS7, PUS7L, PXDN, PXMP2, QRICH2, QTMAN, R3HDM2, RAB37, RAB3GAP1, RAC2, RAD51C, RAI1, RANBP2, RAPGEF5, RASA2, RBM10, RBM22, RBM23, RDX, RFC3, RGS22, RHPN2, RLIM, RLN2, RMND5B, RNASEH2B, RNF144A, RNF166, RNF214, RNF215, RNF43, ROR1, RRP12, RRP1B, RTL1, RTL6, RTL9, RYR2, RYR3, SACK1C, SASH1, SCEL, SCN11A, SCN8A, SCRN2, SCX, SDK2, SEC14L4, SEH1L, SEMA3C, SEMG1, SERPINA11, SERPINH1, SETD1A, SETD1B, SETX, SFMBT2, SGSM1, SH3TC1, SHANK1, SHB, SHC2, SHROOM2, SHTN1, SIGLECL1, SIK3, SIPA1L2, SIX1, SLC14A2, SLC24A1, SLC25A5, SLC4A1, SLC5A11, SLC60A1, SLC66A1, SLC6A14, SLC6A6, SLC9B1, SLCO1A2, SMAD3, SMAD4, SMAP1, SMC1A, SMC1B, SMG1, SMPD1, SMPD4, SND1, SNED1, SNTG2, SORCS3, SOX1, SOX10, SOX9, SPANXN2, SPATA31F1, SPATA31H1, SPEF2, SPEG, SPHK1, SPRY2, SPRYD3, SPSB4, SPTA1, SPTAN1, SRCIN1, SRRM2, SSR1, ST6GAL1, ST6GAL2, ST8SIA2, ST8SIA5, STAB1, STEEP1, STIM2, STK32A, STOML1, STRN4, STS, STT3A, STUB1, STX3, STYXL2, SULF1, SUPT16H, SUPT6H, SUPV3L1, SWAP70, SYCE1, SYNE1, SYNJ2, TAAR9, TAB1, TACC2, TACR2, TAF3, TAGLN, TAS1R3, TAS2R41, TBC1D10A, TBL1X, TCERG1L, TCF25, TDG, TDRD3, TECPR2, TEFM, TENM2, TENM3, TENM4, TEP1, TESPA1, TFPI, TG, TGFBR2, TGM4, TGS1, THBS2, TLCD2, TLE2, TM4SF4, TM4SF5, TM7SF3, TMCC3, TMEM132D, TMEM135, TMEM183A, TMEM63A, TMEM87B, TMIE, TMOD1, TMPRSS11D, TNRC18, TNRC6A, TOPAZ1, TP53, TP63, TPCN2, TPO, TRAK1, TRIB1, TRIM58, TRIM73, TRIP13, TRMT5, TRPC5, TRPM6, TSPOAP1, TTN, TUBA8, TUBB8, TUBGCP6, TYW1, UBE2Q2, UBQLN3, ULK1, UNC13C, UNC45A, UNC5B, UPB1, UQCC4, URB1, USP10, USP13, USP15, USP2, USP20, USP3, USP30, USP34, USP53, USP54, USP8, UTRN, VIPR2, VPS13D, VPS9D1, VSIG4, WASHC2A, WASHC4, WDFY3, WDR24, WDR83, WDR87, WDR93, WIZ, WRN, XPO5, XRRA1, YBX1, ZBTB40, ZC3H13, ZC3H14, ZC3H4, ZDHHC17, ZFHX2, ZFHX3, ZGRF1, ZIC5, ZMAT1, ZMAT4, ZMYM1, ZMYND11, ZMYND8, ZNF106, ZNF107, ZNF143, ZNF185, ZNF225, ZNF254, ZNF331, ZNF335, ZNF414, ZNF415, ZNF417, ZNF468, ZNF474, ZNF512B, ZNF544, ZNF550, ZNF568, ZNF573, ZNF595, ZNF609, ZNF618, ZNF668, ZNF675, ZNF692, ZNF710, ZNF717, ZNF735, ZNF736, ZNF750, ZNF800, ZNF804B, ZNF836, ZNF865, ZNF91, ZP3, ZPR1, ZSCAN4, ZSCAN5B, ZSWIM8, ZXDA, ZZZ3

Column: 41588_2022_1157_MOESM4_ESM.xlsx-Genotyped_mutations-Hugo_Symbol
Caption: substantial variation of driver mutation variant allele fractions (VAFs) between samples (Extended Data Fig. **1**)  Bulk omics data including somatic and germline variants and proteogenomics data
Genes (16): ARID1A, ATR, BRCA2, BRD7, CDKN2A, CUL3, GNAQ, JAK2, KDM6A, KMT2B, KMT2C, KRAS, PIK3CG, SMAD4, SOX9, TP53
